Paper: PMC8767698
Source: Rummagene, which extracts columns of genes from supplementary tables. Genes are given as human symbols even where the study used another organism, and not in the table's order.

Column: 13073_2021_1006_MOESM1_ESM.xlsx-Table_S1-Unnamed_2
Caption: portfolio of risk variants [3, 4, 7–9]. This portfolio remains relatively unknown with just **1**  Additional file 1: Supplementary Tables. Table S1: Significant risk loci detected from ALS case-control GWAS. Table S2: Lead SNPs identified from independent significant SNPs of ALS GWAS. Table S3: Independent significant SNPs at r2 < 0:6 identified from ALS GWAS. Table S4: FUMA identifies 92 genes (ALS GWAS). Table S5: Prioritized genes from ALS GWAS by functional mapping. Table S6: FUMA annotation pathway categories. Table S7: S-LDSC annotation categories enriched in ALS GWAS. Table S8: S-LDSC cell-type categories enriched in ALS GWAS. Table S9: GCTA-COJO analyses. Table S10: GCTA-COJO analysis conditioned based on lead SNP (rs10463311) and different co-linearity thresholds. Table S11: FUMA chromatin interactions. Table S12: SMR results for GPX3, TNIP1 and C9orf72. Table S13: SMR significant genes. Table S14: Brain eQTL SMR results to follow-up significant genes in blood eQTL data. Table S15: The top GWAS and SMR chromosome 5 SNPs in brain expression datasets. Table S16: Significantly associated genes using TWAS models elastic net and CONTENT models. Table S17: Significantly associated genes using TWAS models elastic net and CONTENT models for each identified tissue. Table S18: TWAS CONTENT full model with significantly expressed GPX3 or TNIP1 in relevant tissue types. Table S19: Gene correlation in 48 GTEx tissues. Table S20: Gene correlation of 16 ALS genes in 45 GTEx tissues. Table S21: Top two prioritized candidates per chromosome in ALS GWAS using PoPS. Table S22: Platforms used for microarray ALS and control samples and genotype counts. Table S23: Morpholino (MO) abnormalities after injection of GPX3-knock-down mRNA were no different from controls or non-injected MO. Table S24: No severe motor abnormalities in zebrafish morpholinos (MO) with increasing GPX3 mRNA
Genes (10): C9orf72 CFAP410 KIF5A MOBP SARM1 SCFD1 TBK1 TNIP1 UNC13A ZDHHC6

Column: 13073_2021_1006_MOESM1_ESM.xlsx-Table_S4-Unnamed_13
Genes (9): C9orf72 GPX3 KIF5A MOB3B SDR9C7 TBK1 TNIP1 TSPAN31 UNC13A

Column: 13073_2021_1006_MOESM1_ESM.xlsx-Table_S5-Table_S5_Prioritized_genes_from_ALS_GWAS_by_functional_mapping
Genes (85): ABHD8 ACKR5 AGAP2 AGPAT3 ANXA6 APOF ARHGEF25 ATP23 ATP5F1B AVPR1A B4GALNT1 BAZ2A C12orf56 C9orf72 CAAP1 CDK4 CFAP410 CNPY2 COXFA4L2 CPAMD8 CTDSP2 CYP27B1 DCTN2 DDIT3 DPY19L2 DTX3 EEF1AKMT3 EQTN ESYT1 GATD3 GM2A GNS GPX3 HSD17B6 IFNK IFT74 INHBE IZUMO3 KIF5A LEMD3 LINGO2 LLPH LRRC19 MARCHF9 MARS1 METTL1 MOB3B MYO1A NAB2 NACA OS9 PA2G4 PFKL PIP4K2C PLAA PPM1H PRIM1 PWP2 RASSF3 RBM22 RBMS2 RDH16 RPL18A RPL41 RRP1 RXYLT1 SDR9C7 SHMT2 SPRYD4 SRGAP1 STAC3 STAT2 STAT6 TAC3 TBC1D30 TBK1 TNIP1 TRAPPC10 TSFM TSPAN31 UNC13A WIF1 XPOT ZBTB39 ZC3H10

Column: 13073_2021_1006_MOESM1_ESM.xlsx-Table_S5-Unnamed_1
Genes (84): ABHD8 ACKR5 AGAP2 AGPAT3 ANXA6 APOF ARHGEF25 ATP23 ATP5F1B AVPR1A B4GALNT1 BAZ2A C12orf56 C9orf72 CAAP1 CDK4 CFAP410 CNPY2 COXFA4L2 CPAMD8 CTDSP2 CYP27B1 DCTN2 DDIT3 DPY19L2 DTX3 EEF1AKMT3 EQTN ESYT1 GATD3 GM2A GNS GPX3 HSD17B6 IFNK IFT74 INHBE IZUMO3 KIF5A LEMD3 LINGO2 LLPH LRRC19 MARCHF9 METTL1 MOB3B MYO1A NAB2 NACA OS9 PA2G4 PFKL PIP4K2C PLAA PPM1H PRIM1 PWP2 RASSF3 RBM22 RBMS2 RDH16 RPL18A RPL41 RRP1 RXYLT1 SDR9C7 SHMT2 SPRYD4 SRGAP1 STAC3 STAT2 STAT6 TAC3 TBC1D30 TBK1 TNIP1 TRAPPC10 TSFM TSPAN31 UNC13A WIF1 XPOT ZBTB39 ZC3H10

Column: 13073_2021_1006_MOESM1_ESM.xlsx-Table_S5-Unnamed_8
Genes (85): ABHD8 ACKR5 AGAP2 AGPAT3 ANXA6 APOF ARHGEF25 ATP23 ATP5F1B AVPR1A B4GALNT1 BAZ2A C12orf56 C9orf72 CAAP1 CDK4 CFAP410 CNPY2 COXFA4L2 CPAMD8 CTDSP2 CYP27B1 DCTN2 DDIT3 DPY19L2 DTX3 EEF1AKMT3 EQTN ESYT1 FNDC3A GATD3 GM2A GNS GPX3 HSD17B6 IFNK IFT74 INHBE IZUMO3 KIF5A LEMD3 LINGO2 LLPH LRRC19 MARCHF9 METTL1 MOB3B MYO1A NAB2 NACA OS9 PA2G4 PFKL PIP4K2C PLAA PPM1H PRIM1 PWP2 RASSF3 RBM22 RBMS2 RDH16 RPL18A RPL41 RRP1 RXYLT1 SDR9C7 SHMT2 SPRYD4 SRGAP1 STAC3 STAT2 STAT6 TAC3 TBC1D30 TBK1 TNIP1 TRAPPC10 TSFM TSPAN31 UNC13A WIF1 XPOT ZBTB39 ZC3H10

Column: 13073_2021_1006_MOESM1_ESM.xlsx-Table_S11-Unnamed_9
Genes (35): AGPAT3 ANXA6 AVPR1A B4GALNT1 C9orf72 CAAP1 COXFA4L2 CTDSP2 DPY19L2 EQTN GM2A GNS GPX3 IFNK INHBE IZUMO3 LEMD3 LINGO2 LLPH LRRC19 MYO1A PIP4K2C PPM1H PWP2 RASSF3 RBM22 RXYLT1 SHMT2 SRGAP1 STAC3 TBC1D30 TBK1 TNIP1 TRAPPC10 WIF1

Column: 13073_2021_1006_MOESM1_ESM.xlsx-Table_S13-Unnamed_2; 13073_2021_1006_MOESM1_ESM.xlsx-Table_S14-Unnamed_2
Genes (5): C9orf72 GPX3 SCFD1 TNIP1 TRIP11

Column: 13073_2021_1006_MOESM1_ESM.xlsx-Table_S16-Table_S16_Significantly_associated_genes_using_TWAS_models_elastic_net_and_CONTENT_models
Genes (10): ATXN3 C9orf72 CAAP1 CTDSP2 DYNLL2 MOB3B MYOZ3 PLAA SCFD1 SHMT2

Column: 13073_2021_1006_MOESM1_ESM.xlsx-TableS17-Unnamed_1
Genes (10): ATXN3 C9orf72 CAAP1 CTDSP2 ID1 MOB3B MYOZ3 PLAA SCFD1 SHMT2

Column: 13073_2021_1006_MOESM1_ESM.xlsx-Table_S20-Unnamed_1
Genes (15): ANG C9orf72 DCTN1 FUS HNRNPA1 MATR3 OPTN PFN1 SOD1 SQSTM1 TARDBP TBK1 TUBA4A UBQLN2 VCP

Column: 13073_2021_1006_MOESM1_ESM.xlsx-Table_S20-Unnamed_3
Genes (15): ANG C9orf72 CHCHD10 DCTN1 FUS HNRNPA1 OPTN PFN1 SOD1 SQSTM1 TARDBP TBK1 TUBA4A UBQLN2 VCP

Column: 13073_2021_1006_MOESM1_ESM.xlsx-Table_S21-Table_S21_Top_two_prioritized_candidates_per_chromosome_in_ALS_GWAS_using_PoPS
Genes (42): ADA AKT1 APP AXL BAG3 CD36 CLU COG3 COG8 CRIP2 EGFR ERC2 ERI1 GNAS GPX3 HDAC4 HSPA8 IFNG IL10 KCNMA1 KIT LGALS1 MAPT MBP MEF2A MEF2C MTOR NOD2 NR4A3 OS9 PARVB PAX3 PHACTR1 PRKCA ROBO3 SEC24B SUMO3 TCF4 TF TNFSF13B TNNT1 VCP

Column: 13073_2021_1006_MOESM1_ESM.xlsx-Table_S21-Unnamed_3
Genes (43): ADA AKT1 APP AXL BAG3 CD36 CLU COG3 COG8 CRIP2 EGFR ERC2 ERI1 GNAS GPX3 HDAC4 HSPA8 IFNG IL10 KCNMA1 KIT LGALS1 MAPT MBP MEF2A MEF2C MTOR NOD2 NR4A3 OS9 PARVB PAX3 PHACTR1 PRKCA ROBO3 SEC24B SOD2 SUMO3 TCF4 TF TNFSF13B TNNT1 VCP
